Paper: PMC4755399
Gene lists read by software from the paper's tables and supplementary files (Rummagene). Names were converted to human gene symbols, whatever the organism studied; row order is not kept.

Column: f1000research-5-7778.nxml--Cellular
Caption: few well-developed examples of localization – either to intracellular complexes or to organelles ( **Table 2**)  Subcellular localization of some deubiquitinating enzymesNucleusUSP3USP4USP7USP16USP21USP22USP26USP28USP36USP39USP44UCHBAP1MJDJAMMMYSM1MitochondriaUSP15USP30USP35Endoplasmic reticulumUSP20USP25USP33GolgiEndosome
Genes (20): USP36, USP7, ATXN3, USP22, USP30, USP39, MYSM1, USP25, USP33, BAP1, USP16, USP4, USP35, USP15, USP20, USP3, USP21, USP26, USP44, USP28

Column: f1000research-5-7778.nxml--Family
Genes (5): UCHL1, BRCC3, UCHL5, STAMBP, ATXN3
